Paper: PMC5434822
Source: Rummagene, which extracts columns of genes from supplementary tables. Genes are given as human symbols even where the study used another organism, and not in the table's order.

Column: JAT-37-721-s001.docx-0-1
Caption: Supporting info item  Click here for additional data file
Genes (29): YWHAE, FSCN1, PDHB, TPI1, AUH, RBM4, ALB, HNRNPAB, HSPA2, KRT7, JARID2, SEC13, PGK1, HTRA2, ANXA7, PRDX6, ARMCX1, CSTF1, TCP1, PNMA6A, GLRX3, HNRNPK, CCT5, KRT18, PKM, ID1, ALDH1A1, TUBA1C, HSPD1

Column: JAT-37-721-s001.docx-1-Gene
Caption: Supporting info item  Click here for additional data file
Genes (87): HSPH1, CSTF1, ATM, BAX, DEK, RPL32, JUN, TIMP1, SEC13, PRDX1, HSPA2, CYP1A1, ANXA5, ERCC1, HSPA5, HSPE1, CASP8, EGR1, PRDX2, DNMT3A, GSR, POR, HSPD1, OGG1, DDIT3, GAPDH, VIM, TUBB4B, TCP1, ACTB, SEMG1, HNRNPAB, HSPA6, MT1A, GADD45A, XRCC2, TNFSF10, ANXA7, HTRA2, EDNRA, ICAM1, LTA, TP53, PRDX6, MYC, CAT, ECE1, XRCC1, VHL, GRSF1, FSCN1, HSPA9, NOS3, HSP90AB1, EDN2, CCL5, ALDH1A1, EDN3, PTGS1, GPX1, ERCC3, EPHX1, HSPA1A, DNMT3B, CSF2, KDM6B, POU4F1, CASP1, NFKB1, CYP1B1, FMO5, PDHB, HSPB1, NFAT5, CCNG1, NOS2, CXCL8, CASP3, IL1B, SOD2, HPRT1, YWHAZ, EDN1, GSTP1, INA, MT2A, CDKN1A

Column: JAT-37-721-s001.docx-2-
Caption: Supporting info item  Click here for additional data file
Genes (36): GADD45A, OGG1, HSPA6, ERCC3, CDKN1A, DNMT3A, EGR1, PTGS1, ECE1, FMO5, EDN1, DNMT3B, EPHX1, HSPA2, TNFSF10, GSR, CSF2, TNF, CYP1A1, CCL5, EDNRA, CAT, PRDX1, MYC, SEMG1, ALDH1A1, DDIT3, IL1B, PRDX2, MT1A, TP53, NFAT5, ICAM1, HSPA1A, EDN3, PDHB

Column: JAT-37-721-s001.docx-4-1
Caption: Supporting info item  Click here for additional data file
Genes (59): KRT8, SEC13, PKM, INA, NDUFV2, AKR1B1, CCT2, DIS3L, BRCC3, PSMB3, XXYLT1, CSTF1, EEF2, BAG2, ANXA1, IPO4, PHB1, HSPA5, LMNA, PNMA6A, ALB, KRT7, HSP90AA1, ANKLE2, PDHB, PSMC4, HSPA9, C1QTNF9B, METTL18, RBM8A, TUBB4B, RGS1, HNRNPDL, PRDX4, HSPB1, ARMCX1, HTRA2, OFD1, MRPS22, HNRNPK, HSPA1A, EIF1AX, PSME3, RBM4, PSMB7, ACTB, MSN, GART, CSTF2, BCO2, KRT18, HSPD1, NT5C, PSMC3, FAH, PDIA3, PSMC5, KRT81, ALDH1A1

Column: JAT-37-721-s001.docx-5-
Caption: Supporting info item  Click here for additional data file
Genes (50): CCL5, CAT, PTGS1, CYP1B1, POR, HSPA5, GADD45A, EGR1, EPHX1, PRDX1, CDKN1A, DNMT3B, OGG1, TNFSF10, MT1A, CSF2, HSPA6, MYC, PDHB, ICAM1, SOD2, XRCC2, DDIT3, ALDH1A1, NOS2, FSCN1, YWHAZ, GAPDH, EDN3, VHL, SEMG1, EDNRA, DNMT3A, NOS3, INA, IL1B, CCNG1, ERCC3, ECE1, HSPA2, HSPA1A, GSR, EDN1, PRDX6, FMO5, TNF, TP53, EDN2, PRDX2, CASP1
